Paper: PMC6852106
Source: Rummagene, which extracts columns of genes from supplementary tables. Genes are given as human symbols even where the study used another organism, and not in the table's order.

Column: JLB-106-1153-s003.xlsx-Sheet1-Suplementary_table_3_Enriched_TF_validated_by_ChIP-Seq
Caption: revealed SOX9, SOX17, NF‐κB, EGR1, and CEBPA were enriched in high expression genes (Fig. **3**)  Supporting Table  Click here for additional data file
Genes (11): ALOX5AP, SIRPA, RPL18, GCA, RALB, EEF2, HCK, ERP29, SH3GLB1, DENND5A, CEBPB

Column: JLB-106-1153-s003.xlsx-Sheet1-Unnamed_4
Caption: revealed SOX9, SOX17, NF‐κB, EGR1, and CEBPA were enriched in high expression genes (Fig. **3**)  Supporting Table  Click here for additional data file
Genes (5): YY1, SPI1, GABPA, EGR1, SP1
